Gene lists read by software from the paper's tables and supplementary files (Rummagene). Names were converted to human gene symbols, whatever the organism studied; row order is not kept.

Genes (6): CD4 CD28 CD8A CCR7 CD69 CD27
Column: biomolecules-12-01296.nxml--Target_Protein
Caption: analyzing surface markers with flow cytometry, cells were collected, washed, and stained with antibodies (**Table 1**)  Antibodies used for flow cytometry assayscMYCCD3CD4CD8CD45RACCR7CD27CD28CD247(pY142)CD69CD25

Paper: PMC9496028
